Gene lists read by software from the paper's tables and supplementary files (Rummagene). Names were converted to human gene symbols, whatever the organism studied; row order is not kept.

Genes (19): ATP7A ATP7B CDKN2A DBT DLAT DLD DLST FDX1 GCSH GLS LIAS LIPT1 LIPT2 MTF1 NFE2L2 NLRP3 PDHA1 PDHB SLC31A1
Column: Table_1.csv--Supplemental_Table_1_Cuproptosis-related_genes
Caption: non-tumor tissues. The mRNAs related to cuproptosis obtained from previous literatures are summarized in **Table S1**  Click here for additional data file

Paper: PMC9413147
